Paper: PMC8116739
Source: Rummagene, which extracts columns of genes from supplementary tables. Genes are given as human symbols even where the study used another organism, and not in the table's order.

Column: fmolb-08-649363.nxml--CytoHubba_ranking_methods; fmolb-08-649363.nxml--Unnamed_2; fmolb-08-649363.nxml--Unnamed_3
Caption: 0.018, and dendritic cells activated (cor = −0.27, P = 0.028). As shown in **Table 3**  Correlations between CALD1 and immune cells markersCD8ACD8BCD3DCD3ECD2CD19CD79ACD86CD115CCL2IL10NOS2IRF5PTGS2CD163VSIG4MS4A4ACEACAM8ITGAMCCR7KIR2DL1KIR2DL3KIR2DL4KIR3DL1KIR3DL3HLA-DPB1HLA-DQB1HLA-DRAHLA-DPA1CD1CNRP1ITGAXTBX21STAT4STAT1IFNGTNFGATA3STAT6STAT5AIL13BCL6IL21STAT3IL17AFOXP3CCR8STAT5BTGFB1PDCD1CTLA4HAVCR2GZMB
Genes (15): COL1A2, TIMP3, FBN1, EFEMP2, COL6A3, THBS2, DCN, ACTA2, CALD1, SPARC, COL5A2, COL6A1, CDH11, PCOLCE, FSTL1

Column: fmolb-08-649363.nxml--Unnamed_4
Genes (15): THBS2, TIMP3, SPARC, DCN, TAGLN, CDH11, ACTA2, PCOLCE, COL6A3, COL5A2, COL6A1, FSTL1, CALD1, COL1A2, FBN1

Column: fmolb-08-649363.nxml--Unnamed_5
Genes (15): DCN, VIM, SPARC, FSTL1, CDH11, COL6A3, FBN1, COL5A2, TIMP3, ACTA2, COL1A2, COL6A1, CALD1, THBS2, TAGLN

Column: fmolb-08-649363.nxml--Unnamed_6
Genes (15): COL6A1, DCN, MYL9, SPARC, GJA1, CRYAB, ISLR, AXL, TAGLN, VIM, COL1A2, TNS1, CALD1, TIMP3, WWTR1

Column: fmolb-08-649363.nxml--Gene_marker
Genes (53): IL21, KIR2DL4, CD2, CD1C, IRF5, IL17A, CD3D, HLA-DQB1, STAT6, ITGAX, CCR8, PDCD1, TGFB1, ITGAM, IL13, KIR2DL3, KIR3DL3, CCR7, STAT5B, CTLA4, KIR3DL1, CD8A, TBX21, CCL2, NRP1, KIR2DL1, CD79A, STAT4, PTGS2, CEACAM8, TNF, HLA-DPB1, CD19, NOS2, HLA-DPA1, CD86, CD163, CD8B, BCL6, STAT3, STAT1, MS4A4A, HAVCR2, IL10, GZMB, FOXP3, IFNG, CSF1R, HLA-DRA, VSIG4, STAT5A, CD3E, GATA3
